Paper: PMC13571141
Gene lists read by software from the paper's tables and supplementary files (Rummagene). Names were converted to human gene symbols, whatever the organism studied; row order is not kept.

Column: mmc2.xlsx-S9-Unnamed_4
Genes (14): MSH6, CHEK2, PALB2, BRCA1, DNMT3A, ATM, IDH2, OCA2, IGLL5, ASXL1, SRSF2, BRCA2, HOXB13, JAK2

Column: mmc2.xlsx-S11-Unnamed_4
Genes (17): CDKN2A, SRSF2, BRCA1, CHEK2, FAM111A, HOXB13, ASXL1, MITF, ATM, JAK2, POT1, PALB2, DNMT3A, IDH2, MSH6, OCA2, BRCA2

Column: mmc2.xlsx-S12-Unnamed_3
Genes (6): BRCA2, DNMT3A, ATM, FLG, ASXL1, BRCA1

Column: mmc2.xlsx-S12-Unnamed_4
Genes (5): MSH6, TET2, PALB2, FLG, IFIH1

Column: mmc2.xlsx-S13-Unnamed_3
Genes (7): BRCA1, BRCA2, IFIH1, DNMT3A, ASXL1, PPM1D, FLG
